Paper: PMC11579382
Gene lists read by software from the paper's tables and supplementary files (Rummagene). Names were converted to human gene symbols, whatever the organism studied; row order is not kept.

Column: 41467_2024_53687_MOESM10_ESM.xlsx-SData7-Unnamed_3; 41467_2024_53687_MOESM11_ESM.xlsx-SData8-Unnamed_4
Genes (13): ADAMTSL3 ADCY3 DAOA FAIM2 FTO LEPR MC4R OLFM4 RAB27B SEC16B TENM3 TFAP2B TMEM18

Column: 41467_2024_53687_MOESM12_ESM.xlsx-SData9-Unnamed_6
Genes (65): ADAM23 ADCY3 ADCY5 ADCY9 ALKAL2 BCDIN3D BDNF CADM1 CALCR CBLN4 CCNL1 CMKLR2 DLG4 DLK1 EFCAB8 EHBP1L1 ELP3 ESR1 FAIM2 FTO GALNT10 GCK GLP1R GNAI3 GNPDA2 GPR61 GPRC5B GPSM1 HHEX HHIP HNF4G HOXB5 KLF14 LCORL LEP LEPR LMX1B MATCAP1 MC4R METTL15 MLXIPL NCOR2 NEDD4L NEGR1 NR5A2 OLFM4 OPRM1 PCSK1 PLCE1 POMC PRRC2A PTCH1 RAB27B RANBP17 RIN2 SCGB1A1 SEC16B SH2B3 SH3GL3 SLC39A8 SLC45A3 TFAP2B TMEM18 TNNI3K UBE3D
